Gene lists read by software from the paper's tables and supplementary files (Rummagene). Names were converted to human gene symbols, whatever the organism studied; row order is not kept.

Genes (118): UBE3B, LZTR1, SOX9, EMD, DEPDC5, MMACHC, GALT, PTPN11, HEXA, NR4A2, CACNA1A, TRAF7, QRICH1, TTR, SCN5A, CBL, LDLR, RTEL1, G6PD, POGZ, KAT6A, MYORG, CSNK2A1, MFSD8, YWHAG, SDHA, PBX1, DYNC1H1, NAA15, ATXN7, GBA1, DSG2, PDHA1, ZC4H2, MAPK8IP3, NIPBL, RAD51C, SMN1, FBN1, SQSTM1, LMNA, PAFAH1B1, FLG, HIVEP2, PMS2, BRCA2, NBEAL2, F2, PRG4, CNTNAP1, DYSF, ATXN2, CAMTA1, APC, MTHFR, KISS1R, NSD2, USP7, EBF3, FGG, SCN2A, CAPN3, GJB2, TTC19, TUBB2A, TTN, SGCE, RAD21, FH, HFE, ANKRD11, DMD, MED13L, THRA, PALB2, ATM, GRIN2A, PKD1, CHEK2, NBAS, IDUA, FOXC1, BCHE, CTNNB1, TSC2, CDKN2A, MMAA, PDE6C, MYBPC3, PROC, AIP, DDX3X, XPC, KCNQ1, ATP1A3, MSH6, GFAP, NF1, SMC1A, EP300, FGFR3, RNASET2, SERPINC1, AR, MID1, RNASEH2B, COL2A1, PTCHD1, APOB, FOXC2, WRN, SCN1B, DICER1, MEFV, GAA, GNAS, RYR1, HBB
Column: mmc1.xlsx-Multiple_molecular_diagnoses-Unnamed_3

Paper: PMC12033986
